Gene lists read by software from the paper's tables and supplementary files (Rummagene). Names were converted to human gene symbols, whatever the organism studied; row order is not kept.

Genes (18): ATP5F1B, BMP4, COX10, COX6B1, DLL1, MEF2C, MYBPC2, MYF5, MYOG, NANOG, NDUFA9, OXA1L, POU5F1, SDHB, SDHD, SOX2, UQCRB, UQCRC2
Column: CTM2-15-e70385-s001.docx-3-Primer

Genes (11): ATP5F1A, MT-ATP8, MT-CO1, MT-CO2, MT-CYB, MT-ND1, MT-ND2, NDUFB8, OXA1L, SDHA, UQCRC2
Column: CTM2-15-e70385-s001.docx-5-Antibody

Paper: PMC12185910
